Gene lists read by software from the paper's tables and supplementary files (Rummagene). Names were converted to human gene symbols, whatever the organism studied; row order is not kept.

Genes (6): ACVR1B BMAL1 BMPR2 RAC1 RUNX1 TGFBR1
Column: v2.xml-Table_1-Decidual_factor

Genes (7): CXCL8 ENPP2 HAVCR2 IL33 JUNB MT-CO2 VEGFA
Column: v2.xml-Table_3-Signal

Paper: PMC13195814
